Paper: PMC11648103
Source: Rummagene, which extracts columns of genes from supplementary tables. Genes are given as human symbols even where the study used another organism, and not in the table's order.

Column: crc-23-0309_supplementary_table_2_suppst2.xlsx-in-Unnamed_9
Genes (117): ZNF207 RBM26 RALYL THOC7 RBM27 INTS4 CWC22 PRP4K PCBP1 SNRNP200 TIA1 TRIM24 RBMX HNRNPL SNRNP35 THOC6 DDX20 RNF20 DDX41 SYNCRIP PRPF38B THOC5 SNRNP48 PPIL1 MOV10 EEF1A1 VIRMA DDX27 RBM25 RBM8A PRPF40B CCNQ ELAVL2 ZRSR2 TCERG1 WBP4 RBM7 DHX36 CELF4 PSIP1 DDX5 WBP11 ZC3H18 INTS6L RBMX2 SPEN TNPO1 HNRNPCL1 DHX35 SF1 SNRPD3 CCAR1 AGGF1 U2SURP CDK12 DDX17 HNRNPK RBM10 CDC5L CLK4 MTREX DDX23 ZCCHC8 DDX3X TTC14 ZCRB1 SF3B3 THRAP3 HNRNPH3 FUBP3 ZC3H4 RBM15B CDK11A PCBP2 KIN DHX9 SNRPN IGF2BP3 NELFE PLRG1 EFTUD2 CD2BP2 U2AF2 ZBTB35 PHF5A SRSF2 SF3B2 HNRNPDL HNRNPD MBNL2 DDX50 PRPF39 U2AF1 PCBP3 NSRP1 ZC3H13 ELAVL4 ZMYM3 SF3B1 RBBP6 GPATCH8 TIAL1 SRSF5 PPIL4 NOVA1 PABPC1 INTS7 ELAVL1 DDX18 FRA10AC1 DHX16 PPIG NCBP1 PRPF3 EIF2S2 FUBP1 QKI
